Paper: PMC4714661
Source: Rummagene, which extracts columns of genes from supplementary tables. Genes are given as human symbols even where the study used another organism, and not in the table's order.

Column: CAS-106-00000000001687-s004.xlsx-LCNEC_snv_mutect-Table_S1_Somatic_missense_single_nucleotide_variations_detected_in_G4T
Caption: Table S1. Somatic missense single nucleotide variations detected in patient #G4T with large cell neuroendocrine carcinoma  Click here for additional data file
Genes (162): ABCE1, ABCG5, ADGRB2, ADGRF5, AK7, ALPK3, ANKRD30A, ANKS1B, ANO1, ARHGEF40, ATP10A, ATP2B3, ATP2C2, ATPSCKMT, BAZ2A, BCHE, BLTP1, BRINP3, BRIP1, C18orf54, CAMSAP1, CCDC102A, CCDC150, CCR6, CDH17, CDH9, CDHR2, CEMIP, CEP15, CH25H, CLDND2, CREBBP, CSMD1, CTNND2, DDR2, DENND2B, DHX38, DIDO1, DMRTC2, DNAH11, DNAH17, EEPD1, EPC2, EPHB1, EPS8L1, ERICH3, ERO1B, ESRRB, ETV1, EYS, FANCM, FCRL3, FCRL4, FFAR4, FLNC, FN1, FSIP2, GALNS, GDF15, GOSR2, GPBP1L1, GPR75, GRAMD1B, GRIA4, GRM5, H4C6, HIF1A, HPSE, IFT43, IRX1, JCAD, KCNA5, KCNK10, KCNMA1, KDR, KIR3DL1, KLHL7, KLRG2, KMT2B, KRTAP20-2, LAMP5, LRP1B, LRRC7, LUZP2, MEST, MGAT3, MTOR, MUC22, MYO1G, NAPEPLD, NINL, OCA2, OR1C1, OR2G6, OR51T1, OR51V1, OSBPL6, OTOG, PLCB1, PLCH1, PLEKHG4B, PLXND1, POLE2, POLR1B, POU2AF2, PPFIA1, PRR35, PRRG2, PUS7L, PYHIN1, RALGAPB, RASA2, RBMXL2, RCN1, RETSAT, RFC5, RTL6, RYR3, SAXO6, SCN9A, SELP, SETD1B, SETD2, SF3A1, SIX4, SLC15A5, SLC16A5, SLC47A1, SLC6A3, SLC9A2, SLCO6A1, SMCO2, SNRNP70, SPATA4, SPTBN2, STAB2, SUMO4, TAF1A, TGFBR3, TIMELESS, TMEM125, TMUB2, TNFRSF6B, TOX2, TP53, TRIM22, TTLL11, USH1C, USP29, VCAN, WDR72, WDR87, WNT3A, XIRP2, ZFAT, ZFP37, ZMYM3, ZNF184, ZNF33A, ZNF780A, ZNF813, ZNF878
